Paper: PMC6602790 (part 5 of 8)
Gene lists read by software from the paper's tables and supplementary files (Rummagene). Names were converted to human gene symbols, whatever the organism studied; row order is not kept.

Column: pone.0218858.s021.xlsx-All_tissue_enriched_genes-Unnamed_1
Caption: present in one biological replicate to be included in the dataset (Fig 4A and **S7 Table**)  Expression levels (FPKM) of tissue-enriched genes (retrieved from the Human Protein Atlas) in the individual thymic APCs.(XLSX)  Click here for additional data file
Genes (1340): BEND6 ZCWPW1 LIPN FBXO43 CADM2 ACTR3C GKAP1 SLC13A3 MEIOC NKAPL GJB2 HBA1 FLG2 CPNE9 LHFPL4 OR2L2 C19orf81 KCNA7 AP1S2 KIF2C ANKAR SCN8A TSKS ATP8B3 TSPY2 CDK5R2 MEGF10 TMEM59L LCE3A TMOD2 CELF4 ZNF473 CIMIP2A OLFM1 PAX1 MAST1 UNC13A GAST KLK2 CTNND2 C2orf42 POU3F1 MYF6 ZNF571 HTRA4 S100A12 TMEM145 NPIPB6 FBXO47 LIPI SLC17A6 CIDEA KLHL41 F12 ADSS1 GGACT ZNF578 LRTM2 KRT1 PRTN3 SLC22A17 ECT2L APOH IGF2 CXorf65 CYP46A1 CCDC70 JSRP1 MISFA FCAR MYOG CLPB VSTM1 MYL7 MAPK8IP1 ERVW-1 TP53TG5 SYN2 LGI2 CSN1S1 SYNGR3 CP ALLC EPHA7 ENC1 DEFA3 TRIP13 ACTA1 H2BC13 TEX101 ADA KRT78 C1QL3 ACTRT3 CPB2 PKD2L2 OAZ3 PRRT1 BSND DDX20 SHANK1 UPK2 LYAR SYT16 DCT CCDC116 STT3A EID3 TULP2 PIWIL2 IL40 FGB TAT CHCT1 CD109 DPPA2 DEFA4 MYBPC1 MPPED1 SPRR1B HSF2BP LBX1 SYT5 ACTC1 MS4A5 FAM181B ANKRD34A TCP10L CETN3 SV2B CNTD1 CDCA2 AGAP2 H1-3 ALDOA CHRNB2 CHRNA3 SHCBP1L ABHD1 RPRML DYNLT2 NOX4 KLHDC8A C16orf95 NFE2 SLC38A3 NOS3 LCA5L C18orf54 PHACTR3 LY6K AMPH ACTL10 TEX26 LIPF CACNG1 GOLGA6L10 GRIA2 RGS16 RUNDC3A ANKRD20A1 CCDC78 NKPD1 PRSS1 KISS1R SYNGR4 LACRT CLEC1A WFDC5 LCN12 PRKACB SLN FXYD4 CHRNE ENO2 CACNA1E SLC25A2 SLC9B1 NPIPB9 CYS1 COX6B2 PRSS3 SLC8A2 SPRR3 KDM4D IGFBPL1 ASPRV1 INSL3 PRB3 LCE2A GHRL WFDC2 STAB2 CYP26A1 RASL10A KIF1A CYP11A1 ATOH7 NTRK1 NEK2 CEACAM8 TXNDC2 H3-5 MAPK12 CGA NPHS2 GABRA1 SFTPA2 NIM1K JPH3 FGF8 LSMEM1 ARMC12 C9orf43 BMP8A CHL1 DIAPH3 NOS1AP HCAR1 SCN2A EPB42 PON1 CSN2 CIMAP1C CCDC15 WDR53 LCE2D CNP ALDOC MYOZ2 TMEM190 OIP5 SPATA31F3 LRTM3 H2AP GPM6A AMH EBI3 PRH1 TBL2 NAPB TMEM132B TF ZDHHC22 KISS1 HSD3B2 CLASP2 TSPAN16 HPR SLC22A31 SLC45A3 ACRV1 SH3GL2 SLC35G6 FOXJ1 ZDHHC19 SLC1A2 PYDC1 GABRA5 RIPPLY2 KNL1 RAD9B SLC30A4 NPIPB8 STMN4 KCNJ6 CFD C20orf144 FNDC11 NBPF3 PNPLA2 ACSM1 NALF1 MAPK8IP2 KLHL10 GTSF1 PRR29 RIMS3 CIDEC CFAP73 STXBP1 PRG4 LRRC30 GATA1 SETD9 DLL3 TTC23L KLK5 SYN1 TMEM247 C22orf15 CLEC1B MUC15 TMPRSS11E MYO3A COQ8A OBSCN NKX3-1 MYL4 CPA5 CACNG3 AADACL2 TEKT3 SPO11 NPPB BANF2 AKNAD1 DBH DBF4 NAPSA TNNC2 EGFL6 HMBS PDIA2 KCNN1 ASB12 C12orf42 SLC6A16 BDH1 HSD17B1 SPIC SPRR2D DMKN SPRR4 NEUROD6 CELF5 ARRDC5 CSPG5 USP51 ZBTB20 PRR36 YBX2 GUCA1A FDXR C2orf80 SMC1B HBB ASGR1 ADCY10 TDO2 PMEL MYBPC3 WFDC3 TMEM191B DYDC2 TGM4 TMEM45A KIRREL3 FAM186A STXBP5 EI24 FCGR2B TUBG1 SPRR1A ADAD2 ATP2B2 PHF7 OMG IZUMO1 CST7 POLR2D GARIN5A TNNI2 STKLD1 CCDC136 RHCG SCG3 SLC6A17 PPP1R27 NEB SRRM4 SERPINB12 DDX43 DGKB TTC9B PAK5 HSPB9 MMP10 BTBD18 SLC39A12 GDPD4 PLIN4 PNMA2 CALCB RTN1 BSN DLG4 UCN2 ANKRD30A RGPD8 AXDND1 KCNH1 NRXN1 REEP2 PRB1 VCAM1 SFTPA1 TDRD12 THEM5 NEBL HYLS1 HIGD2B MLANA SYT1 TDRD15 CDC25C BRINP1 NEUROD2 GYS2 SERPINI1 FAM228A DCUN1D1 HPCA H2AC20 SPATA21 SCN3B BAG5 SOX30 UCHL1 STEAP2 ACP3 ARNT2 ALOXE3 CLCN1 PCDHGC5 H1-10 PRB4 AKR1B1 ODAPH CD200R1L PHLDA2 ZNF365 FGFR3 EREG KIAA0513 ANXA1 SLC13A4 LRRC4C JAKMIP2 LRRIQ3 ABCA13 GSDMA SLC6A13 PROC CIBAR1 TESMIN CARTPT RNF217 LCE1D TRIM72 USP50 TTYH2 CUZD1 AHSG TMEM270 CCDC17 CASR ASGR2 RSPH1 CIMIP5 IL13RA2 NDUFAF7 DRGX TMEM210 LYLDT1 LRRC37A2 MBP DPF1 CXCL8 MMP8 TMEFF1 SLC32A1 BARX1 SPDYE1 SHOC1 ATP2A1 CCDC112 CATSPER3 CRABP2 GLIPR1L2 XKR3 NPIPB7 POTEF ABCC11 PCDHAC2 PPEF1 NLRP7 SPNS3 CA6 NSF ADGRB3 SAYSD1 NRXN2 KRT2 DCLK2 COL17A1 PGM2L1 PCSK4 FAM186B AHNAK2 SYCP2L CITED1 RFLNA COLGALT2 GLS2 DNAH17 NEFH NMNAT2 CALB1 VCF1 ACTL6B FAM209B SLFNL1 KLK14 PRR18 DLGAP1 GPR6 MAP1A SYP CYP4B1 CDKL3 ECEL1 NAT8 GJB4 H3C2 KLC3 CEP112 SLC34A2 CDHR3 GDI1 PLA2G4F TGM1 B4GALNT1 ITGAD PAX8 CRNN SPATA45 C11orf87 HSF5 CAMK2A TH TTYH1 ADH7 TBPL1 TRIM36 MAGEH1 KIF13B C11orf71 CACNG2 NPR3 SLC4A9 GRM5 CHD5 TMEM151A PJVK LRCOL1 DOT1L CES5A MFSD2B SLC25A22 PRSS21 GABRG1 AMER2 CAGE1 CCDC42 CCDC158 SERPIND1 DSG1 APOC1 SEMG2 CHRNA2 TSPAN7 SLC17A5 NKX2-4 FEZF2 RDH11 SYCE2 APC2 SCUBE3 ELANE SLC12A1 FAM229B PSMA8 SPINK2 TKTL1 LCE1C SACK1A SNAP25 HORMAD2 TRIM69 SLC36A3 FAIM2 SEC14L5 ABCA2 SMTNL1 CSH1 GFI1B MARCHF10 GNG3 ERC2 P2RY12 SP8 TTC21A FOXR1 PRR27 HEATR4 MPO TDRD1 BRAP COX8C C12orf56 AAK1 IDI2 LGALS16 EPGN RALB ACBD7 KPLCE CABYR ZNF541 ZIC2 G2E3 MRGBP LHFPL3 SPMIP5 MT3 TRPM8 FGF19 USP44 CABP1 RFPL2 SPINK13 RPL39L RNF32 MAP2 GH2 GNGT1 INA VTN KRT6C CCDC7 SLC12A5 SEZ6L MYCBPAP FOXE1 FGG GRXCR1 CAPS TPPP3 WBP2NL TMEM225 ZNF487 FCN2 LGALS14 DAGLA CHGA ANG GAN LRFN2 HLA-G SMIM18 ZWILCH KLHL33 FBXO39 TDRD10 CYP3A7 PDE8B OXTR LCN8 TNNT2 CEACAM3 KLF1 KCNK12 PADI1 FLG DNAJC6 ADGRG2 GAD1 ADGRB1 SLC22A1 COL9A1 CFAP157 HP CCDC86 UBQLNL DPEP3 CCDC87 ABCB4 GTSF1L OXCT2 ATP6V0D2 GPR62 TNNT1 FATE1 FAM163B SPTBN4 PRM2 INSL6 NUP210L CFHR3 PP2D1 EPX TMEM235 TGM3 ZNF57 PBK CCT6B MEST NPTX1 LEAP2 NOTUM KRT13 LAMP3 C6orf163 C11orf65 RGS4 CTSG PATE4 FAM209A EPHA1 ADARB2 PCDH9 CDRT15L2 CNKSR2 RASAL1 FEZF1 GPR37L1 ANKRD1 IL13 SPESP1 FGFBP3 ANKRD23 ACRBP STATH HRH3 SLC27A5 CXorf58 BTBD17 RCAN1 RYR1 KIRREL2 SPRR2A MORC1 FSCN3 AK5 LDHAL6A WFDC12 CRMP1 WDR97 RAB3A ADH6 SAA4 TMEM72 GAP43 SKP2 SPMAP2 GREP1 TPM3 NTSR2 SPATA31H1 SFTPB FHL3 GPC3 GPM6B RETN HSPA1L SERPINI2 CYP21A2 RBM44 TOMM20L GKN1 HS3ST4 VWA5B2 SPTA1 CCDC175 STARD6 CPA1 ICAM5 MLF1 ATP1B2 PRPS1L1 ZFAND4 RDM1 KRABD1 CAPN11 SULT4A1 CLTRN CPO HENMT1 EFCAB8 NYAP2 C16orf86 PRKCG LCE1A SBK2 SLC7A8 FDX1 RNFT1 PABPC3 ZNF280B SLPI CMTM2 AKAP3 JPH1 SLC17A7 MAG FBXW10B PADI4 C9orf153 PLGLB1 KANSL1L GLIPR1L1 KCNF1 DNHD1 LPO OIT3 TTN FAM131B ZNF683 ABHD12B LINGO1 CNIH2 PAPPA2 CAPSL FGFBP1 MAP1B TUBB2A PTPRN RTKN2 VPREB1 RET SIRPD CHGB TAC3 MYO1H TNFRSF11B KIAA2012 CASQ2 PRG2 SPRN APOD LCE2C CST1 DNAH11 NPC2 PVALB FAM194C AUNIP CCDC110 KCNQ2 RGPD3 IQCN SPDYA AKR1C4 TNNT3 CHRNG NPTXR NCKIPSD TTLL5 ELAVL3 TMEM52B SOHLH2 KLRF2 CIMIP1 ZC3H11D ITIH3 SIGLECL1 NPPA CASKIN1 BPI CIMAP3 HSD17B6 NKAIN2 GABRB1 TUBB3 GPR158 PSORS1C2 PRR19 A2ML1 SERHL2 CREG2 SYT11 FMO1 TCERG1L ARPP21 MAPT PRR4 WDR88 RYR2 ADGRB2 C9 EIF5AL1 AARD FAM229A SWT1 FBXL16 CABLES2 SVOPL KDM5B VSNL1 RHCE SCN3A CCHCR1 EFCAB5 KRT77 CPA4 CMTM1 TRIM9 NACAD MAFB PRSS57 SPATA12 CEP295NL MEIOB SLC22A13 CENPS-CORT SOX8 OVGP1 TFPI2 AHRR KCNA1 PSG1 CCDC62 ITPRIPL1 CTCFL CEL TFR2 SENP1 CYP2E1 RAPGEF5 MLN PON3 AMY2B MYL11 TSGA10IP C1QTNF4 UTF1 CD52 DAZL KASH5 ATP4B SPOCK3 PITX1 GKN2 OTOG JAKMIP1 LRRC36 H3C4 SDS NR1I3 SNCB CCDC183 SUN3 TPM2 KRT6A KIF17 FER1L5 KIF5A MYL1 KCNA2 SPMIP4 LRRN4 FGF6 SYCP3 DNAJC5B TMEM217 OPALIN RGS9BP CD207 NRGN GARIN1A GSTT2B SPINK8 ZBTB32 PFN4 GLUD2 SPATA24 BBOX1 HTN1 TSACC ROPN1L SGO2 FEM1A TEX12 B3GAT2 ID2 LY6G6C PHOX2B RIMBP3B SLC12A3 PHKG1 HCN1 BTN1A1 NCAPD3 ASIC1 KRTDAP SLC1A3 RPGRIP1 BRSK1 ORM1 ADAM12 PYGM GRK4 SOX11 SYNPR LRG1 RAET1L AKAP5 BOLL PRKAG3 SCGB2A2 PRG3 SPDYE3 CEND1 PDYN NT5C1B SERPINE2 SNAP91 DNM1 TINF2 AURKC ACTN3 MLC1 KLK4 SUV39H2 SVOP AGER CDK5R1 TPPP RAG2 C1orf105 TMEM132D SYPL2 SERPINB13 GPRIN1 NR6A1 IQUB ERICH2 TEX36 DKKL1 TEX14 SEZ6 ENO3 CSHL1 SLC4A10 ENTHD1 ADAD1 SPATA31G1 CLDN16 TMEM38A C1QL1 MT4 PRSS55 NECAB1 MS4A3 ORM2 LRWD1 MAL CASP14 PLAAT5 CATSPERQ NCDN RLN1 SMTNL2 DNTT ABO SLC13A5 CAPN14 WDR38 CDH15 FBXW10 PTCH2 CELA3A MASP2 LETM2 MAP3K15 DCAF4L1 HBM CYP2C8 RBM11 MARCHF4 NKAIN4 NACA2 KCNU1 C5orf52 DDX4 TSHR SLC38A4 FSIP2 H2AC21 ST7L RTN2 ODF2 SFTPD HBD CATSPER1 FBXO24 CFAP210 CAPN12 NSUN4 ANO3 CACNA2D2 PRSS2 IL17C GRIN2A VXN SCN2B MED26 LCE1B CASQ1 MYOT MGAT5B EMILIN2 TOGARAM2 PNLDC1 PRMT8 CCIN A1BG STX1A UROC1 FXYD7 CATSPERG PRSS37 KLHL40 CATSPERE KIF3C LIPE ACVR1C ASCL3 CNTN2 MYOZ1 APLP1 SLIT1 DLEU7 CHRNA10 FEZ1 KCNQ3 CPLX1 RELT FBN2 ZG16B CACNA1S MOGAT1 CYP17A1 KIAA0319 PGLYRP1 XKR4 IGFL3 SMR3B GLT6D1 CCDC83 NUP155 MAEL PRSS27 ENHO ARHGAP36 TCP11 MYOD1 FAM171B SLC24A2 SFTA2 IRAK1BP1 FABP4 PCDHGB1 MYLK2 DNASE1L2 MC5R ERMN BCAN CDH20 LRRC10B PGLYRP2 LCE1F CDKN3 C19orf67 IZUMO4 FOXG1 LEP FAXDC2 FKBP6 BAALC AGBL5 RNF152 KLHL34 OR3A2 CCDC73 SERPINB10 IGFL2 MIOX KRT14 ITIH1 TBATA TAGLN3 MYT1L HGF RSPH4A PROCA1 RIMBP3 DCLK1 CCDC63 ANKS1B CCDC170 FABP6 TKTL2 SLC18A1 H2AC16 TMEM231 STAR KCTD19 TNNI1 LCE6A SMKR1 LDHC CSH2 TUBB2B PRND ROPN1B AQP6 TRPM7 PPP1R1C TUBA3D LIPC FLT1 KIF4B HAMP GRM3 SIGLEC6 STMN2 C1orf167 DSC1 DPY19L2 ZPBP OLIG1 TG PWWP3B PAQR6 ARX SPATA32 GYG2 DNAH9 CFAP144 WDR64 IGFL1 STAC3 RNASE2 NEFL RAB44 DCD LZTS1 KCNH7 PCDH8 LRRC37A SOX2 DCDC2B PPM1N XKR7 NT5DC4 AGFG2 CKM HSPA4L ATP6V1G2 CHRND MYH6 UCP3 ST18 POU5F2 SLC9C2 RLBP1 RAE1 TMIGD3 CATSPERH DMC1 PLN SYCE3 ATCAY AKAIN1 KRT6B COIL LIPM CA8 NAALADL1 KRT4 CCDC27 DSG3 ELFN2 CAPN8 LIX1 AZU1 PRKAR1B GCNT7 CD226 SERPINA1 TSSK6 SYCE1L MACROD1 CTRC AMPD1 YWHAH MS4A14 KRT10 MUCL3 QRICH2 DMRT2 CSTB MINAR2 H1-4 RPA4 GAPDHS MYOZ3 CST6 LHX2 HMGXB3 CCL1 TMEM151B ACACB CCDC141 RPH3A FABP3 DRP2 C5 PZP RAPSN PLP1 PACSIN1 SPATA31E1 LNP1 CA3 C19orf84 SSMEM1 NANOS3 NLRP10 C16orf96 KCNRG RBP4 REC114 GNAO1 NRSN1 RNASE3 ZNF829 HS3ST6

Column: pone.0218858.s021.xlsx-Unique_tissue_enriched_genes-Unnamed_1
Genes (260): SLC7A8 P2RY12 DLGAP1 CNTN2 FGFR3 CFAP157 FMO1 CACNA2D2 HCN1 FAM163B H2AC21 RSPH1 SYN2 CASR SNAP91 BARX1 FAIM2 PAX1 REEP2 SOX8 KLRF2 GREP1 SRRM4 PDE8B NEB SYN1 NFE2 AUNIP KANSL1L BEND6 ATP8B3 CHGB KCNJ6 CHRND TTN SLC8A2 TSSK6 C1QTNF4 AGER CIMAP1C MT4 MYOT ATP2A1 KIRREL3 DMRT2 GGACT GABRA5 DCT CST6 RAB3A MPO CIMAP3 RBP4 DBH HAMP SYCE3 FABP6 ZNF365 FOXG1 FATE1 AGAP2 LRRC10B NEFL CHGA KIF1A KLHL40 A2ML1 PSMA8 BBOX1 TMEM151A C19orf84 RAD9B HSPA4L FOXE1 SLC22A17 MYL1 FBXO43 NMNAT2 PRR36 CABYR AURKC TMOD2 ARRDC5 KIF17 RDM1 GRXCR1 NEUROD2 CD226 SWT1 KRT2 NKAPL STAR F12 ARNT2 SPMAP2 DSG3 WDR64 MUC15 RASAL1 JPH1 NRGN ACTL6B KIF3C ATP2B2 RYR2 DEFA4 RNF217 TSPAN7 SLN IQCN TMEM210 CHRNG TSHR TNNI1 TDRD1 JSRP1 SMKR1 DNASE1L2 ATP6V1G2 KRT13 KISS1R DOT1L GAP43 TCERG1L SV2B TEX14 DNAJC6 KLHL33 NALF1 TRIM9 SMIM18 LRG1 BRINP1 TMEM59L LZTS1 MAPK8IP2 APLP1 SLC13A3 SLC9C2 ZBTB32 SPTBN4 PCDH8 ATOH7 IGF2 KCTD19 MYL7 CELA3A SERPINB12 C18orf54 FABP4 ERC2 NLRP7 HSF5 STMN4 SULT4A1 KCNQ2 GARIN5A CSH1 CTSG PYDC1 PCSK4 PRTN3 CSH2 ELANE RETN SPRR3 FAXDC2 DCLK1 LY6G6C MAP1B PPM1N MLF1 NRXN1 CYP2E1 COL17A1 MYBPC1 CNIH2 KLHDC8A FOXR1 FCGR2B ARHGAP36 VPREB1 GPC3 CRMP1 CCDC141 MAPK12 HBB GPM6A FEZF2 NYAP2 MYF6 RAPGEF5 C1orf105 DNAJC5B CXorf65 DAZL TAGLN3 TRPM8 CLCN1 CASQ2 ZNF683 PPP1R27 MEGF10 CYP4B1 STMN2 POU3F1 GPR37L1 DYNLT2 MAP2 KLHL41 CCDC110 SEZ6L FEZ1 LGI2 NPTXR RTN2 PRSS57 LRTM2 ACTR3C KRT77 SPESP1 CCDC15 RAPSN DIAPH3 BAALC GNG3 MYOD1 BTBD17 PON3 SCG3 RUNDC3A C12orf42 PGLYRP1 ZNF57 MYOZ2 SYP STX1A SLC17A7 SOX2 CDK5R2 LRRC36 DEFA3 WFDC2 LIPC TNNT2 MAPK8IP1 TNNT3 INA SOX11 CIMIP1 B3GAT2 C12orf56 OLFM1 OXTR IL40 MLC1 FAM131B ABCB4 MYL4 MAPT

Column: pone.0218858.s017.xlsx-Unique_mTEC_genes-Table_S3_2_List_of_uniquely_expressed_genes_FPKM_1_in_the_mTECs_n_1048
Caption: expressed genes (FPKM > 1) between the four thymic APCs has been provided in **S3 Table**  List of uniquely and commonly expressed genes (FPKM > 1) in the four thymic APCs.(XLSX)  Click here for additional data file
Genes (983): MB ZNF248 UNKL NBEA S100A13 OCRL PRSS23 SLC38A8 ID4 FXYD3 DUSP8 RBP1 ZNF704 KIF9 B3GALT5 NYAP2 MYH14 KRT13 RNF182 DRC10 OLFM1 NRTN SMIM18 AFDN TNNT2 C2CD4B LPAR3 PEG10 MORC4 TBC1D16 LAMC2 BOK KIAA1671 MCF2L PAX1 COBL PALMD RHPN2 LNX1 GSTM3 ARHGEF40 CASKIN2 SLN CNOT12 UBD BAIAP3 RBPMS SORBS1 PCSK6 RPS6KA6 ENPP6 LCA5 DMPK NUPR1 RASIP1 MARVELD3 SMG6 MCAM PCSK1N TACC2 KCNIP3 FKBP9 DUOX1 DENND2A DCLK1 KLHDC10 ZHX3 CCDC8 CXCL14 RAPGEFL1 ZNF497 GAL ARC TLCD4 UGT8 SDR42E1 STMN2 IGF1R ZNF419 TMEM158 ELAVL4 PCDH18 PGF RGMB GIPC3 CACNB3 SEMA6A KSR2 SPRR3 ADAMTS5 HOOK2 SNCG WDR35 CFAP263 GTF2IRD1 IRF6 ADAM11 LY6D EGFR IGF2 SPIN3 LRRC43 COL14A1 PDLIM3 SLC16A10 FANK1 GOLGA6L9 PHYHIP ELF3 MARVELD2 MDGA1 LDB2 WNK2 GTF2IRD2 CXCL12 MARK1 RIC3 FRZB SYNPO2 FRMD6 NCKAP1 MICU3 FBXL22 INKA2 MARK4 SNX33 ARL17B ZNF229 AP3B2 SOX9 CALD1 DLL4 TNRC18 CCNJL MS4A8 POU4F3 GNA14 SPA17 DSC2 TP53AIP1 MTX3 SYBU CNKSR3 LRRC27 SYN1 LAMB1 MAP7 IRX6 PALM VSTM4 MLF1 APLP1 FN1 FAM107A CTTN LIFR KCNIP2 LURAP1L PTPRF TGFB1I1 RTN4RL2 CDC42EP2 ASTN2 ANGPT2 UNC5A ADPRHL1 NALCN SPTBN2 GOLGA8A CRABP1 LOC389831 OTOF RAPGEF5 ICA1 SIX1 CCER2 RNF217 TCERG1L CDIN1 ZNF462 LTBP1 C11orf16 CLDN9 CGNL1 PAK4 DLG2 ERC2 CXADR TAGLN3 ZNF213 CAV2 LAMB2 NR2F2 PDPN HOMER3 MAPRE3 HSPA4L CAP2 DOCK1 ZFPL1 ABCA5 EFEMP1 TGFB3 AQP11 KLHL35 NEBL HIGD1B PTPN14 PIR RBFOX2 PNMA8B SARM1 DNER RND2 CLEC18A PDE1A TEAD4 DCLK3 MAMDC2 ERICH3 TP73 CSH2 MORN4 COL9A3 FGD1 FERMT2 MPPED2 CD164L2 PRRG3 DOCK9 TGFB2 CELA3A TRIOBP ZNF528 GIGYF1 RNF150 AFAP1 COL17A1 RCAN2 P2RX2 ATOH1 COL4A4 LRRC17 VEGFA ARMCX2 CCDC157 PPP1R27 PCDHGA12 ARHGAP42 TNC MAP2 ANKEF1 DEPDC7 PLEKHA1 KCNQ4 C2orf15 CDYL2 B9D1 CSH1 TCEAL7 CIART PPP1R9A ASCL1 ARHGAP44 PTPN3 C4A GLI3 BAALC MYH3 SHISA2 C14orf132 CCDC191 KIAA1217 NXN KCNH3 ABCC5 ANKRD6 RUNDC3A CDC50B PIK3R3 COL4A2 UBN2 PAX9 IL1R1 AP3S2 ATP2A1 FGFRL1 NFIA WWTR1 CRYGS CSDC2 RTN2 STXBP6 FMOD SOX8 NIBAN2 FRMD3 C16orf46 CCDC149 ACKR1 RGS17 ASAH2B GPX2 KIF27 MORN1 NHSL1 SH3PXD2A NLK TNNT3 CHN1 CORO2B ACVR1B DUSP16 PDE5A PTN CLEC18B TMEM117 DRC11 EEF1A2 KLHL40 TMEM67 TJP3 SEPTIN5 LRIG3 ULK4 KCTD1 MAPT CCL21 FAM222A SEZ6L SMPX CDH13 EYA1 CDC42EP5 DENND2B KDF1 DYNC2H1 GRB7 SRGAP1 ZNF532 LRP3 MRTFB REM2 MYL4 CRMP1 SCN1B DDR1 FAIM2 OSCP1 ETNK2 TMPRSS6 FAM163A CERS1 MYBPC1 MUC3A ZNF521 OLR1 HBB VANGL2 SOX2 CACNB1 DPYSL3 FBLIM1 TRPM8 ESPNL EPB41L4A ANTXR1 ZIC5 KLK12 TMEM198 KAZN MAP6 NPNT GABRA5 DIRAS3 CEP126 CAVIN4 SAMD15 SYNPO2L MEGF10 CLEC2L HRK SBF2 CAMK2B ENAH RNF43 CAMK2N1 OBSL1 CDH3 DACT2 STAR PRRX1 PKP1 PTPN13 PDZRN3 ACTR3C KIF3C LIPC MAPK8IP1 MAP1B PKP3 MEIS1 EYA2 DLGAP1 BEST4 SSPN CNTN4 LOXL1 NBPF11 KLHDC8A PTPRD PKDCC CEMIP2 RNF144A PHLDB3 SLC27A2 SAA2 PDGFA TRIM55 ZFP3 NHSL3 PPP1R12B KCNE5 CMTM4 EPAS1 PHLDA1 FZD9 JPH1 MUC6 SLC6A8 RALGPS1 DCT C20orf204 ENPP5 KIF19 SCARA3 PDZD2 MEX3A TMEM132A PCLO DIXDC1 ACTN2 ARHGEF4 CDC42BPB LARP6 F12 C1QTNF4 PRUNE2 KANSL1L AMOTL2 AMOTL1 ATP6V1G2 CTDSPL MAL2 KCTD14 LAMB3 DBH NTNG2 PLXDC1 CDC42BPA HUNK TSPAN18 PHKA1 TCF7L2 SEMA6B VWA1 MYO1D IFT80 PROX1 PPP1R1B KSR1 CFC1 CLDN12 GPLD1 IRX2 PLXNB1 TUSC3 FABP6 SUSD2 BAMBI CSAD MYL1 RIN2 CACNA2D2 TPBG RNF212 C1S MAPK8IP2 CDS1 CNTNAP2 EDNRA DLX5 SPOCK1 HIC1 KALRN MUC15 SEPTIN4 ZFHX4 CDH7 CDKN2B PARD3B BBOF1 EP400 MGP EPHB2 CCDC150 KIRREL1 KLHDC8B NRXN1 PRKN HECTD2 RPS6KL1 LY6G6C PTPRT FOXG1 MYO10 GPR161 CRYAB NEO1 TANC1 KRT86 RAB26 CHGA L3MBTL4 GAS1 BEX1 TIMP3 TIAM2 LGALS7B PSPN FAM13C METTL27 CASQ2 ADGRL2 PLIN5 MID1 SKI RIPOR3 EPHA4 LIAT1 GPRC5C SORBS2 DNAJC18 ITSN1 TMEM61 SMARCD3 DNAAF3 USP31 IFT70A PSD3 LGR4 MEGF11 FBXL17 PCP4 ZNF750 KNOP1 GPR176 SIX2 VSTM2L DNAJC5B UNC5B INA CCN2 SLC46A2 ICA1L IQCH DAPL1 TNNI1 RAB12 ZNF607 NES MB21D2 NKAPL CCDC120 PPFIA3 SPTBN4 RPRM CYP26B1 KCNQ2 SLC17A7 MFAP2 SOWAHC FAXDC2 TTN CCDC24 MYO3B PRR36 REEP2 NEDD4L C1R ZKSCAN7 CAVIN1 DCN PCCA ABLIM3 SAMD14 TRIM2 CCDC30 LZTS3 CPXM2 RHBDL1 DES GAS2 SOX12 PON3 SERPINB5 BTNL9 EVC HSPG2 C4B JRK FBLN7 ZNF334 ZFYVE9 LAMA5 RAI14 KCNH6 EBF3 NCS1 TANC2 TNNC1 CDK20 NELL1 WNT4 TPM1 MPDZ WIZ MTCL1 KCNK3 HBA2 MYBPH AK1 CCDC3 PRPF40B FBXL7 RBM24 CDH4 TMEM98 SYP SMKR1 FOXC1 SPX AJUBA MYBPC2 TMPRSS3 CCNA1 SNAI2 PRSS8 PACSIN3 ZSCAN18 LDB3 MYL2 KRT2 VWA2 ARK2C YAP1 ERBB3 ZNF449 MICALL2 AGBL2 IL11RA EMP2 PARD6G OLFM2 TTC39B TOM1L1 PPP1R13B ANKRD24 GNG12 KCNN3 SEMA5A ZNG1E RTL8B MAP7D2 KRTCAP3 TBC1D24 NDRG4 EPN2 SNURF DCBLD2 HID1 FNDC5 B3GNT5 COX7A1 BCAR1 NRCAM SMIM1 KLHL41 ZNF570 CRACR2B ZNF606 ZNF446 CCNK ALDH1A3 RBP5 SYT4 ARHGEF11 CTXN1 ZC3H12C SMYD1 POU4F1 TNS1 IGFALS CRIPTO NEUROD1 RIPK4 SMARCA1 NECAB3 TXLNB PARVA TRIM9 SIX5 FHDC1 COL16A1 KCNH2 ZNF300 CALN1 ADAMTS14 DUSP15 FAM124A EXOC6B MVK EFNA3 ZMYND10 C11orf96 CADPS DNAL1 FNBP1L DBNDD1 TEAD2 CYP7B1 ESRP1 ASPG GALNT18 CAPN6 TMEM132E NRIP2 MEIG1 AK9 TTC22 NFIX GNAL FRMD1 AK4 ZNF836 ANK2 ANXA3 ANKRD29 SHB AFAP1L1 LMO3 C5orf63 PEX5L MAGI1 VPS37D RPS6KA5 SLIT3 ZNF778 SLC25A34 KIF13A GPC1 KRT15 LAMC1 RSPH1 EVA1A ADGRA3 MAPK10 CLDN5 FGFR3 FATE1 TTC7B PIEZO2 NEB YAE1 DLK2 ZNF286A KANK2 NUAK1 TPD52L1 ZNF790 SSTR2 OXTR CHRND SLC46A1 LOXL2 WFDC2 FOXO6 TFCP2L1 ARHGEF12 SEMA3B ZNF423 ZNF594 HSPB8 MAPK12 SH3BGRL2 MTARC1 DNM3 CHRM4 PFN2 LRP2BP ATP9A ZFTA IQCK GPC4 FZD7 SOWAHA EML1 PYDC1 POPDC1 ZNF630 ITGA3 IER5L CADPS2 STX1A NFIB ZSCAN22 TJP1 CRAMP1 CLBA1 PLEKHG5 SERF1B KRT7 DIP2C ARHGEF5 BEST3 GFRA1 TENM4 PDZD7 NBPF9 NHLH1 CLOCK GPR37L1 SPIRE1 DMRT2 PPM1E ZNF483 SYN2 ZNF703 ITGB8 MAF CMBL ZFYVE28 DLK1 DNAJC6 PCP4L1 FITM1 CCN1 GSTO2 THBS3 ANXA8 GPD1 PLAAT1 MYO7A RUNX1T1 IGSF1 BMP7 HSD11B1L TMEM178B ANK3 ATXN1L FEZF2 GRIN2D SEPTIN10 ARNT2 STAC ENPP3 TOX3 CARF RAB3A SOX15 KISS1R DSG3 FST CDKN1C TMEM178A CXCL1 CLSTN3 PBX1 MYOT IQSEC3 COL13A1 CCDC80 KBTBD11 VPS9D1 TEAD1 PLOD2 ANXA8L1 PFKFB4 KCNK1 IL34 ARMC9 JAG2 TMOD2 TPRN ERBB2 ECRG4 MTUS1 MEGF8 CPEB3 TRIM29 CNIH2 FBXL2 PPIL6 ARL10 SEMA4C FDCSP SLC22A17 RAB36 PTX3 CACNA2D1 TCF7L1 ZNF610 LRATD1 ATP2B2 LZTS1 LRRC10B DKK3 CNRIP1 RND3 SPAG6 MEIS2 MAP3K7CL PRODH PPP2R3A PLCH2 AP1M2 CIMAP3 COQ6 ZXDB PTGES FOXN1 PLXNA3 HSPB3 TECPR2 MYH8 AIRE TEX14 KRT81 SOD3 ARHGAP21 HAO2 TAGLN ARHGAP36 AIF1L DMTN COXFA4L2 CHGB ACTG2 CAMKK1 MYO5B MYL9 CCDC110 SH3PXD2B TMC4 EFR3B ODAD2 NPFFR2 KIF1A RHOU SRGAP2C PRTFDC1 SALL2 PNMA8A SGCE PPP1R17 MYO18B VPS37C IL40 APBB2 TYRO3 RASD2 SLC29A4 DUSP26 ITGA7 TMEM120B KRT31 PLCB4 RASEF CSRP2 ARHGAP29 IQCN FBXL13 ANK1

Column: pone.0218858.s017.xlsx-Unique_mTEC_genes-Unnamed_2
Genes (981): DLL4 C14orf132 MORC4 GALNT18 MUC6 KCNQ4 L3MBTL4 CLDN9 SALL2 CACNB3 INA TMEM67 SPAG6 CRABP1 PRTFDC1 NFIB NPNT ARHGAP21 ITGA3 KRT86 RBP1 PSPN TOX3 NES DEPDC7 PPP1R1B EPAS1 SLC25A34 CCDC191 LGALS7 SNX33 FEZF2 PIR PTPN3 CAP2 RIPOR3 KCNQ2 FN1 LRP3 MYL2 LY6G6C PNMA8B ERICH3 KBTBD11 SPIN3 PTX3 AK1 ODAD2 SEZ6L NBEA KANK2 SEMA4C CSRP2 METTL27 SNCG IQCN LIAT1 COXFA4L2 CACNB1 TMEM132A TNRC18 KSR1 FAM124A LRRC17 EDNRA NYAP2 FHDC1 GPX2 TEAD2 PPP1R13B STX1A CCDC110 NBPF11 CASKIN2 MPDZ CSDC2 HIC1 TXLNB ARK2C COL4A4 RAI14 RHBDL1 ESRP1 ITSN1 MYL4 CARF KRT2 ZNF483 MYO7A BEX1 ADGRA3 KCNN3 MAMDC2 TMEM178B VSTM4 MAP3K7CL HSD11B1L CIMAP3 ZNF248 MUC15 COL9A3 IQCK RGS17 GRB7 CTXN1 LOXL1 RHOU PPM1E PPP1R27 FGFR3 ZKSCAN7 SPTBN4 NR2F2 WWTR1 KAZN RNF43 FDCSP LAMB1 WNT4 DOCK9 PRPF40B MDGA1 NEUROD1 GLI3 COBL SHB EEF1A2 CLBA1 EFNA3 SLC6A8 EPB41L4A SPTBN2 ANTXR1 PCDH18 ARHGAP44 MYBPH TPD52L1 JAG2 SOX15 PCDHGA12 CNTN4 DENND2A ATP2A1 PPFIA3 CPEB3 MAP2 PRRX1 CXCL1 TMEM198 ARL17A NPFFR2 SCN1B NIBAN2 CDC50B TMEM120B IL1R1 COL14A1 PFN2 FABP6 LDB2 UNC5A KCNIP2 ELAVL4 ZNF229 GFRA1 VPS9D1 PNMA8A PARD3B CCDC30 LURAP1L ANK3 TTN C16orf46 KIAA1217 PLEKHA1 RAPGEFL1 BAALC AFDN TACC2 BBOF1 AGBL2 CDK20 LRRC27 CNKSR3 EVC ANGPT2 DOCK1 TCF7L1 WFDC2 MRTFB TNNC1 CRAMP1 CXCL12 MYL1 ANXA8 MCF2L ZNF606 PHKA1 EYA1 GOLGA6L9 PRUNE2 JRK GTF2IRD2 CHGA KCNH2 CDS1 NEO1 CHRM4 EML1 SEMA6A STAR SERF1A TRIM55 MVK HOOK2 NTNG2 CDH3 WNK2 OXTR RNF212 MAPK8IP2 ZSCAN22 TYRO3 EBF3 CLEC18A FXYD3 ASPG PON3 TNNT3 BEST3 FAM222A UNKL NHLH1 ZSCAN18 TPBG DUSP15 CTDSPL PRKN PDE5A YAE1 GPRC5C VPS37C ZNF300 GPLD1 EP400 EFEMP1 DSC2 RTN2 BOK CLDN5 MYO10 GNAL ARHGEF12 BCAR1 ADAMTS14 GPD1 HECTD2 ETNK2 SRGAP2C CEMIP2 ZFHX4 SYN2 FOXG1 ZNF334 PRRG3 FMOD SNAI2 FBXL17 AFAP1L1 MARK1 CFAP263 MYO1D IRX6 CACNA2D2 FERMT2 BEST4 AK9 OLR1 RIPK4 PROX1 LGR4 ZNF610 RNF144A MAPRE3 KRT31 MCAM DNAL1 SIX2 PBX1 CAV2 FAM107A KDF1 SOD3 TRIOBP PLEKHG5 LAMB3 ZFPL1 SLIT3 ZFYVE28 CORO2B DRC10 FRMD3 PDE1A CEP126 C5orf63 POU4F1 ZNF607 OCRL SARM1 DAPL1 PCP4L1 ANKRD29 MYH3 HUNK RAB12 DMTN SYP KLHL41 PHYHIP ZNF446 KANSL1L UBD ULK4 CDC42BPB TMC4 TCF7L2 ZNF836 SAMD15 ANKRD24 PAX9 SYNPO2L BTNL9 TOM1L1 RAB36 POU4F3 DBNDD1 SOWAHA SAA2 MICU3 ATXN1L ALDH1A3 LZTS1 CCNK TAGLN DLK1 ZNF594 ZFP3 KIF9 DENND2B AP3S2 IL11RA ACKR1 RAB3A BAMBI DCLK3 MAGI1 CMTM4 KLHL35 PDZD2 CDH13 GIGYF1 DACT2 KNOP1 CGNL1 FOXO6 FZD7 PLCB4 CELA3A PPP2R3A AIRE TMPRSS6 NEBL HRK NRCAM SPA17 CNIH2 ZMYND10 DLGAP1 ARHGEF11 TMEM117 KIF3C CAPN6 ARHGEF40 RHPN2 ICA1L NRXN1 TNNI1 LAMC1 DUSP26 PDZD7 HID1 GPR176 DCBLD2 HSPB8 CHGB C4B TMOD2 MUC3A PYDC1 ZNF521 TGFB3 MYL9 KCNH6 ZNF790 C20orf204 RAPGEF5 MYO18B FRMD1 ATOH1 NKAPL LAMA5 DIP2C ERBB3 ITGA7 COX7A1 JPH1 ARMCX2 TTC7B ZC3H12C PIK3R3 FRMD6 FGFRL1 ACTG2 SH3PXD2A NEB CLEC2L GPR37L1 CXCL14 TMEM178A KRTCAP3 HOMER3 FANK1 MTARC1 KLHDC8A CNOT12 CADPS PLIN5 STMN2 SEMA3B C11orf96 PALMD DIRAS3 PCSK1N FATE1 DCLK1 NHSL1 VEGFA CLEC18B ARL10 FAM13C MLF1 ATP6V1G2 TPM1 CLSTN3 SEMA5A RND3 IQCH TGFB2 KRT81 MEIS2 MYO3B PKP1 MYOT MPPED2 COQ6 PACSIN3 ARMC9 DLG2 DNM3 FNBP1L NELL1 HIGD1B LPAR3 RPRM TEAD4 DNAJC18 MTUS1 ZNF778 SLC17A7 TRIM29 PPP1R12B IGSF1 DUSP16 ATP2B2 MGP LMO3 TENM4 SOX2 ZNF630 AP1M2 TMPRSS3 ASCL1 STXBP6 MYH8 ZNF497 FZD9 EFR3B CRYGS CCDC157 SPIRE1 C2CD4B IL34 SUSD2 EVA1A RPS6KA6 GNG12 DYNC2H1 NFIA ERC2 CYP26B1 GNA14 CYP7B1 GAL CPXM2 ZNF286A SLN AK4 KCTD14 PALM PTPRT FBXL22 FOXN1 RBPMS CXADR WDR35 IFT80 ZNF528 CRYAB HAO2 TCERG1L RBFOX2 KLK12 ANK2 ZNF449 ANKRD6 PEG10 MTX3 CLOCK NUAK1 VWA2 IGF2 C1R MAPT CAVIN1 PGF ANXA3 TCEAL7 SYT4 CRMP1 TLCD4 SAMD14 ADAMTS5 TGFB1I1 CFC1 RASEF LIPC IFT70A PCSK6 PARD6G MAP7D2 NXN PDGFA IQSEC3 CDC42BPA PKP3 CD164L2 SMARCA1 MYH14 NUPR1 MEIS1 ICA1 ACTR3C TBC1D16 TMEM61 CSH2 KCNK3 GPC4 GABRA5 KIF19 TEAD1 NBPF9 NCS1 SLC46A1 UNC5B SBF2 LMF1 DNAJC5B LRRC10B FITM1 IGF1R SORBS2 TANC1 NBL1 ENPP3 DUSP8 PTPRF ACVR1B LAMC2 PAK4 ZNF532 SYNPO2 REEP2 CDC42EP2 CCDC8 ESPNL DCN TIAM2 CCL21 SMG6 MEGF11 TNS1 SMYD1 C1S CAMKK1 SLC38A8 ERBB2 GDF1 HSPB3 C4A PARVA ANKEF1 ZNF213 DIXDC1 CAVIN4 CCDC80 ZNF704 CCER2 ITGB8 SMPX PLXNB1 SYN1 PDZRN3 PTPN14 NLK PLAAT1 TMEM132E KCTD1 AMOTL1 UGT8 SLC16A10 ZNF703 ZNF423 CACNA2D1 FBXL2 FGD1 ZNF419 CCDC150 RASD2 NALCN CASQ2 PPIL6 GTF2IRD1 MORN1 BAIAP3 MB21D2 GRIN2D MEIG1 PIEZO2 CCNA1 ADGRL2 MAL2 APLP1 TANC2 CALD1 CCNJL RIN2 P2RX2 PEX5L TNC EGFR MYBPC2 FAM163A ASAH2B CMBL DES PSD3 ARHGAP36 TRIM2 GPC1 FBXL13 KRT7 MEX3A EMP2 FRZB RNF217 ARNT2 HSPA4L KCNH3 TECPR2 GOLGA8A DMRT2 GAS1 KIAA1671 ARHGAP29 SLC29A4 COL16A1 TRPM8 SIX5 LOXL2 PDPN COL13A1 ARHGEF4 RCAN2 EPHB2 OTOF TIMP3 RUNDC3A SMARCD3 DRC11 F12 ADAM11 IL40 LOC389831 CCN1 ARHGAP42 KCNIP3 AP3B2 SMIM1 KCNE5 PTN KIF13A ENAH RUNX1T1 DMPK RSPH1 DNAAF3 MYO5B ENPP5 MAP7 YAP1 CLDN12 CCDC149 KLHL40 CDH4 LRATD1 KLHDC8B VSTM2L SLC27A2 KALRN TP73 CADPS2 KRT13 CCDC24 PDLIM3 ID4 IRX2 ZNG1E ARHGEF5 SPOCK1 PLXDC1 CDH7 SOWAHC EYA2 UBN2 TJP1 ZFYVE9 INKA2 KLHDC10 MICALL2 MARVELD3 ZHX3 FBXL7 LAMB2 SERPINB5 ZIC5 FBLN7 RASIP1 MYBPC1 TTC22 LCA5 SYBU SORBS1 RALGPS1 LRRC43 SIX1 KIF1A LRP2BP ATP9A SOX8 ABLIM3 SEMA6B LRIG3 MAPK8IP1 OSCP1 HSPG2 C2orf15 ENPP6 RGMB ELF3 NDRG4 SGCE RND2 RTL8B PFKFB4 TNNT2 TUSC3 PPP1R9A SMIM18 CDKN2B DLK2 MEGF8 GIPC3 RIC3 PLOD2 NEDD4L AMOTL2 PRSS8 HBA2 TTC39B TSPAN18 LZTS3 MAP6 ABCA5 NFIX SSTR2 SKI KRT15 CRIPTO FOXC1 POPDC1 BMP7 CDIN1 LOC102724250 MAP1B LNX1 FAIM2 RAB26 RBM24 MS4A8 PPP1R17 OBSL1 PTPRD TRIM9 FST AJUBA SHISA2 SLC46A2 NRTN PKDCC ADPRHL1 COL17A1 DDR1 PRR36 KIRREL1 SNURF DUOX1 DSG3 MARK4 OLFM2 CHN1 MEGF10 CALN1 RBP5 PCP4 GSTM3 AFAP1 USP31 MB NHSL3 ANK1 SH3BGRL2 SOX12 DBH IRF6 RNF150 PCLO KCNK1 KSR2 LARP6 SLC22A17 TFCP2L1 OLFM1 SRGAP1 KISS1R B3GALT5 MAPK10 CAMK2B SDR42E1 SOX9 CDYL2 ZNF750 RNF182 CIART CSH1 KIF27 ZNF570 CHRND TMEM98 PLCH2 AIF1L B3GNT5 TBC1D24 B9D1 C11orf16 TEX14 NCKAP1 ACTN2 TAGLN3 PAX1 MTCL1 ZNF462 VWA1 CCDC120 LTBP1 DKK3 NECAB3 DLX5 ZFTA RTN4RL2 LIFR SPRR3 EPN2 THBS3 PHLDA1 SSPN CSAD FBLIM1 STAC ABCC5 CAMK2N1 PTPN13 RPS6KA5 ZXDB C1QTNF4 PCCA GAS2 RPS6KL1 APBB2 PHLDB3 CTTN TJP3 LDB3 GSTO2 DCT MAPK12 CCN2 HBB GPR161 DPYSL3 IER5L ECRG4 DNAJC6 DNER TMEM158 VANGL2 ASTN2 WIZ FAXDC2 MARVELD2 LY6D MID1 FKBP9 VPS37D SMKR1 PLXNA3 SPX CRACR2B TPRN NRIP2 PTGES S100A13 CNTNAP2 PRSS23 CNRIP1 IGFALS REM2 MFAP2 SCARA3 COL4A2 ARC MORN4 CCDC3 MAF CDC42EP5 FNDC5 CDKN1C AQP11 EXOC6B SH3PXD2B EPHA4 TP53AIP1

Column: pone.0218858.s017.xlsx-Unique_CD123_genes-Table_S3_3_List_of_uniquely_expressed_genes_FPKM_1_in_the_CD123_cells_n_309
Genes (195): C19orf73 ZNF385C CUX2 DMXL2 KIFC2 CTH CPLANE1 MMP11 MLYCD RAP1GAP2 TRPM2 ALDH3B1 KIRREL3 PTPN4 ZBTB41 PEX12 PRAM1 ZNF783 RASGEF1A ZNF556 CADM4 TRPM4 TNFRSF10C MROH8 FCGR1A FHIP1A CARD6 NRGN AMZ1 SMOC1 ERMAP GP5 FAM20A KLHL13 ACCS PGLYRP1 MMRN1 ZNF700 SCARA5 KLRF2 FBXO30 PROS1 SLC11A1 CRIM1 RWDD2A SDCBP2 ZNF185 SERPINB7 SEMA3C PPIP5K1 ZNF573 ZNF225 MCEMP1 TXNDC5 GGACT CCL8 ZFYVE26 CXCR2 TEP1 SLC47A1 OPRL1 APLF C11orf21 DNAJC12 TMEM255A LILRA5 ANKRD53 HCAR2 EMP1 SPRYD4 KMT2B LOC124906010 BRMS1L SLC27A1 ABCG2 TIGD3 ATP6V1E2 TREM1 SLC2A9 TTC39A DCBLD1 HAMP GASK1B NEXN DPPA4 KCNK10 RNF122 TLR5 TMEM170B DRD4 MYO19 IGFBP3 TMPRSS13 PYGL HELB PPARA RARRES2 ABCA6 IFT172 ZNF234 CPED1 ME1 RAD9B RGS7 SCNN1A NANP ADAMTS4 SLC5A3 APCDD1 GPM6A EDN1 CYP4B1 PGPEP1 STARD13 FFAR3 FBXO16 GJB6 SERPINB2 IFITM10 SH3D19 PTGS2 MBOAT1 MSANTD2 LOC124903372 SFXN5 RGS5 ARRDC5 ZNF823 GIMAP8 CH25H KCTD19 PLCB3 XPNPEP3 MSRB3 TDRD1 RBP7 PTGES3L KIF17 MEFV ABCD2 REPS2 NID1 SRPX PATL2 SWT1 A2ML1 FBLN2 ANKS3 ZNF585A ZFP28 KBTBD3 ZNF436 ZNF619 CRYM COL24A1 EVI5L RAB23 ZNF154 ENAM ZNF333 PCSK4 ATG2B THAP9 LILRB3 SLC16A9 ZNF852 FAM167A WDR64 CES1 EGFL7 LTK RMDN2 BEND6 NLRP7 AQP9 ZNF805 IPPK LY6G5C EPS8L1 ADGRL1 CD163L1 CCDC102B CD300E TSPAN1 PAIP2B ADORA1 AFG2A SLC9C2 ALS2 ZNF175 EEF1AKMT3 CYP2J2 B3GALNT1 KLHL33 LRRC36

Column: pone.0218858.s017.xlsx-Unique_CD123_genes-Unnamed_2
Genes (195): ZNF234 CCL8 TXNDC5 AFG2A PATL2 KIFC2 TSPAN1 ZBTB41 LILRB2 CH25H ABCA6 CPLANE1 SCARA5 ADORA1 PTGES3L RNF122 EDN1 FBXO16 SLC47A1 FCGR1A MMRN1 ZNF783 HAMP KIF17 DNAJC12 NLRP7 CD300E EMP1 PCSK4 SH3D19 LRRC36 FHIP1A NRGN ZNF700 MEFV PYGL MBOAT1 ZNF385C ABCD2 FBXO30 KLHL33 LY6G5C SDCBP2 SMOC1 SERPINB2 SRPX RAB23 RASGEF1A CUX2 FFAR3 SLC9C2 TLR5 CPED1 AQP9 MLYCD GP5 KLRF2 DRD4 IFT172 MMP11 BRMS1L CYP2J2 ARRDC5 SLC27A1 CYP4B1 SPRYD4 ZNF225 HCAR2 CRYM KCNK10 ANKS3 EVI5L NANP B3GALNT1 ACCS PLCB3 TIGD3 STARD13 ZNF805 SWT1 SLC2A9 ZFYVE26 GGACT PPARA ZNF556 PTGS2 IPPK KCTD19 WDR64 FBLN2 SLC11A1 ERMAP TEP1 EGFL7 ATP6V1E2 ZNF585A GPM6A ZNF619 RAD9B TMEM170B CRIM1 C11orf21 PAIP2B ME1 SCNN1A RBP7 KIRREL3 TTC39A RGS7 KBTBD3 IFITM10 C19orf73 ZNF852 TRPM4 ADGRL1 TDRD1 RWDD2A ZNF823 CXCR2 PGPEP1 COL24A1 PGLYRP1 ALDH3B1 DCBLD1 ADAMTS4 ZNF154 ZNF573 IGFBP3 TREM1 ENAM NID1 MCEMP1 ZFP28 EPS8L1 SEMA3C NEXN XPNPEP3 A2ML1 RAP1GAP2 PRAM1 ZNF185 TRPM2 TMPRSS13 LTK EEF1AKMT3 MROH8 CTH PEX12 SIGLEC5 ZNF175 RARRES2 SFXN5 BAZ2B MYO19 APCDD1 FAM167A FAM20A KLHL13 CADM4 GASK1B DPPA4 CD163L1 TNFRSF10C LILRA5 ABCG2 PROS1 GIMAP8 HELB THAP9 ZNF436 TMEM255A MSRB3 CES1 RGS5 GJB6 DMXL2 PROKR1 SLC16A9 ALS2 AMZ1 REPS2 CCDC102B SERPINB7 KMT2B SLC5A3 PTPN4 PPIP5K1 ANKRD53 BEND6 OPRL1 MSANTD2 CARD6 ZNF333 ATG2B RMDN2

Column: pone.0218858.s017.xlsx-Unique_CD141_genes-Table_S3_4_List_of_uniquely_expressed_genes_FPKM_1_in_the_CD141_cells_n_268
Genes (167): SLC25A53 ARRDC4 PIPOX F8 CCDC122 SRSF12 COPZ2 TLR6 CD226 POGLUT2 KCND3 TYW5 PRAME SLC16A5 EVA1B PLA1A ZFHX3 LILRA6 RUMY4 ZNF879 SLC13A3 C1orf74 TMEM164 EGLN2 TLR3 SLC8A1 LMTK2 FRY ZNF133 EPHB3 ARSG PDE8B GAREM2 ACVR2A FKBP14 TMEM65 GNAZ MISO1 CFAP184 SSH3 PLB1 SH3RF2 EIF5A2 TIPE3 TRIO CYP2E1 NMNAT3 FABP4 H2AC11 SLC31A2 THRB PRKAB2 ADGRG6 FAM131B C10orf105 ZNF624 KCNN1 PDGFRL CCDC146 FAM149A RDH10 C2CD2 ASCL4 CIC DCUN1D3 PIGZ ZCCHC2 COLEC12 CFI SLC16A14 INSR POTEE SCML1 CKLF SLC35G1 EGR3 MYZAP RIN1 TENT5B ACSF2 GPR27 CTSE RBP4 CA11 SMPDL3B S100Z SLC35E4 ZNF57 B3GNT7 DOCK5 FOXD4 KCTD11 AGER EPB41L5 PELI3 SANBR ZNF845 TET3 ST6GALNAC2 SNX21 ARMC7 SLC36A1 FOXD4L1 CARD9 CGREF1 PPP1R14C RGS3 WNT6 SUCNR1 GPR33 QTGAL CBR3 TNFSF18 PDPR FOXD4L6 XYLB GPA33 ZNF615 COL3A1 ZFP69B TAB3 FZD5 HFE LUM TMEM144 ZNF597 KCNK15 USP53 FKTN ZBTB26 PRELID2 LCMT2 PTGER3 ANKRD9 ASCL2 PAPSS2 GPR35 GAS2L3 MOCOS MSRA AGAP2 PPARGC1B CLCN1 RBMS2 RHOD PHOSPHO1 MICAL2 CCPG1 MELTF SLC2A13 FOXB1 RFPL4A DISC1 TCAF2 SHPK C19orf84 SEMA4F MAP10 CDH17 LRP6 FBXO17 CCSER1 IFI30 SHE KLF8 NLRC4 H4C2
